Paper: PMC9798635 (part 3 of 3)
Gene lists read by software from the paper's tables and supplementary files (Rummagene). Names were converted to human gene symbols, whatever the organism studied; row order is not kept.

Column: 13058_2022_1591_MOESM3_ESM.xlsx-DEGs_downreg_with_MBZ_treatment-Unnamed_6
Caption: MDA-MB-2**3**  Additional file 3. Differential Expression Data
Genes (1346): A2M, A4GALT, AASS, ABCA6, ABCA7, ABCA8, ABCA9, ABCB1, ABCB4, ABCB7, ABCC4, ABCD1, ABCG1, ABHD4, ABLIM2, ABRAXAS1, ACACA, ACAN, ACKR1, ACKR3, ACOT1, ACOT2, ACP4, ACP5, ACSF2, ACSL1, ACSS1, ACTA2, ACTBL2, ACTR3C, ACVR2A, ADA, ADAM22, ADAMTS10, ADAMTS14, ADAMTS15, ADAMTS2, ADAMTS7, ADAP1, ADD3, ADGRA2, ADGRB3, ADGRD1, ADGRE1, ADGRG2, ADGRL1, ADGRL3, ADORA1, AFF1, AFF2, AGT, AHRR, AKR1B15, AKR1C3, ALDH1L2, ALDH3A1, ALDH3A2, ALDH3B1, ALDH5A1, ALOX5, ALPK1, ALPK2, ALX4, AMIGO1, AMPH, ANGPT1, ANKEF1, ANO5, ANTXR1, ANXA8L1, ANXA9, AOC1, AOC3, AP2A1, APBB1, APCDD1, APEX1, APH1B, APLP2, APOBEC3F, APOC1, APOC3, APOE, AR, ARHGAP23, ARHGAP25, ARHGAP28, ARHGAP6, ARHGEF10L, ARHGEF17, ARHGEF3, ARHGEF6, ARID5B, ARK2C, ARL15, ARNT2, ARPIN, ARRB1, ARRB2, ASAH1, ASB9, ASIC1, ASS1, ATF7, ATOH8, ATP1A2, ATP8A1, ATP9B, ATXN7L1, AXIN2, AZIN2, B4GALNT4, B4GALT5, BACE1, BACE2, BAIAP3, BBOX1, BBS9, BCAM, BCL2, BCL2L14, BCL9, BDKRB2, BEAN1, BEX3, BGN, BICC1, BIRC7, BLTP1, BMF, BMP1, BMP4, BPIFA2, BPIFB4, BTBD2, BTG2, BTN3A3, C10orf143, C1GALT1C1L, C1QTNF1, C1QTNF6, C1R, C1RL, C1S, C1orf115, C1orf198, C1orf21, C1orf50, C2, C3, C4A, C4B, C4BPA, C6orf163, C9orf85, CA11, CACFD1, CACNB3, CADM3, CADM4, CADPS2, CALCR, CALD1, CALHM5, CAMK2D, CAMK2N1, CAMLG, CAMP, CAP2, CAPS, CARHSP1, CASD1, CASTOR1, CASTOR2, CATSPERB, CBLN3, CBX6, CCDC102A, CCDC102B, CCDC121, CCDC146, CCDC180, CCDC192, CCDC33, CCDC69, CCDC71L, CCDC80, CCDC88C, CCDC92, CCL5, CCN5, CCNB1IP1, CCND2, CCNG1, CCNI, CD109, CD14, CD180, CD24, CD34, CD36, CD37, CD7, CD74, CD81, CDC42EP5, CDH19, CDH3, CDH6, CDH8, CDK18, CDKAL1, CDON, CEACAM1, CEBPA, CEBPD, CEMIP2, CEP162, CEP68, CERS4, CES1, CFB, CFD, CFH, CFHR3, CH25H, CHI3L1, CHI3L2, CHMP3, CHP1, CHRM3, CHST1, CHST15, CHURC1, CISH, CKB, CKMT1A, CKMT1B, CLDN23, CLEC3B, CLIP4, CLMN, CLSTN3, CLU, CMBL, CMKLR1, CMTM8, CNN2, CNPY4, CNR1, CNRIP1, CNTN1, CNTN5, CNTNAP1, CNTNAP2, CNTNAP3, CNTNAP3B, CNTNAP4, COL12A1, COL14A1, COL15A1, COL16A1, COL18A1, COL1A1, COL27A1, COL3A1, COL4A2, COL4A4, COL4A5, COL5A1, COL6A1, COL6A2, COL6A3, COL9A2, COLEC12, COQ8A, CP, CPD, CPE, CPQ, CPS1, CPVL, CPZ, CRACD, CRAT, CREB3L3, CREG1, CRIM1, CRIP2, CRISP3, CROCC2, CROT, CRTAP, CRTC1, CRTC3, CSF3R, CSNK2A2, CST7, CTDSP2, CTDSPL, CTF1, CTNND2, CTSA, CTSD, CTSF, CTSH, CTSO, CTXN1, CUEDC1, CUX1, CXADR, CXCL12, CXCL16, CXCR4, CXXC4, CXXC5, CYBRD1, CYGB, CYP17A1, CYP19A1, CYP1B1, CYP2A6, CYP2U1, CYP2W1, CYP4F12, DAAM2, DBP, DBT, DCBLD1, DCHS2, DCLK1, DDR1, DELE1, DENND2D, DENND6B, DEPP1, DEPTOR, DGLUCY, DHRS13, DHRSX, DIRAS1, DIS3L, DLG4, DLG5, DLK2, DMKN, DMTN, DNAH2, DNAJC18, DNAJC22, DNAJC4, DNMT3A, DOC2B, DOCK11, DOK4, DPH5, DPYD, DPYSL2, DPYSL3, DRAM1, DRAM2, DTNA, DTX4, DUSP23, DUSP26, DYDC2, DYM, EBF1, EBF4, EDA, EDNRA, EDNRB, EEF1A1, EEF1A2, EEF1AKMT3, EEF2, EEPD1, EFEMP1, EFHD1, EFNA3, EFNA4, EFNB3, EIF2S3, EIF3E, EIF3F, EIF3L, EIF4B, EIF4E3, ELANE, ELF2, ELMO1, ELOVL3, EMB, EMP2, ENDOD1, ENPP2, EPB41L5, EPHA7, EPHX1, EPSTI1, ERGIC3, ERICH2, ERMAP, ERMP1, ETV2, EVA1B, EVA1C, EVL, EYA2, F10, F11R, F2R, F2RL2, FAAH2, FABP7, FAIM2, FAM117B, FAM124A, FAM131B, FAM167B, FAM171A2, FAM20A, FAM20C, FAM227B, FAT4, FAXDC2, FBLIM1, FBLN1, FBLN2, FBLN5, FBN1, FBXL4, FBXO32, FCGBP, FCGR2A, FCGR3B, FCGRT, FCN2, FGD4, FGR, FHL1, FHL3, FIBIN, FKBP10, FKBP7, FKBP9, FLG, FLRT2, FMO1, FMO2, FMO3, FMO4, FN1, FN3K, FOXN3, FOXO3B, FOXO6, FRAT1, FRK, FSTL1, FUCA1, GAA, GAB1, GABRB3, GAL, GALNT15, GAMT, GARIN5A, GAS1, GAS6, GASK1B, GATA3, GBGT1, GBP2, GBP4, GC, GEMIN8, GGT5, GHDC, GIMAP2, GIMAP8, GIP, GLB1L2, GLDN, GLIS2, GLRB, GLT8D2, GLUL, GMFG, GMPR, GMPR2, GNAL, GNG10, GNG8, GNGT1, GOLGA8O, GPAM, GPD1L, GPHN, GPIHBP1, GPM6A, GPM6B, GPNMB, GPR137B, GPR153, GPR162, GPRASP2, GPRASP3, GPRC5B, GPRIN3, GRAMD1A, GRID1, GRIK2, GRINA, GRN, GSTA1, GSTA2, GSTA4, GTF2I, GUCY1A2, GXYLT2, GYPC, H6PD, HAPLN3, HAUS4, HBP1, HCAR2, HCAR3, HCN4, HDAC11, HEBP1, HEG1, HEPH, HERC6, HEXA, HEXD, HGSNAT, HIC1, HLA-A, HLA-B, HLA-C, HLA-F, HLF, HP, HPN, HR, HRCT1, HS6ST1, HSBP1L1, HSD17B11, HSPG2, HTR1D, HTR3E, HTRA1, IBSP, ICA1L, IDUA, IFI44L, IFIH1, IFIT3, IFITM1, IFITM2, IFITM3, IFNGR1, IGBP1, IGF1R, IGFBP4, IGFBP5, IGSF10, IGSF3, IL17RB, IL17RC, IL1R1, IL1R2, IL20RB, IL27RA, IL34, IL3RA, ILDR1, IMPA2, INAFM1, ING4, INMT, INPP4B, INPP5J, INSYN1, IP6K3, IQGAP2, IQSEC1, IRF2BP2, IRGC, ISLR, ITGA1, ITGAL, ITGB2, ITGB4, ITIH3, ITPKB, JAK1, JAK2, JAK3, JPH2, JUP, KANK2, KBTBD11, KCNB1, KCNE3, KCNG2, KCNH3, KCNIP3, KCNJ8, KCNK13, KCNK2, KCNT2, KCTD12, KIAA1143, KIAA1549, KITLG, KLHDC1, KLHDC8B, KLHL24, KLRC3, KNDC1, KRCC1, KREMEN1, KRTAP1-5, L1CAM, LAMA2, LAMA5, LAMB1, LAMB2, LAMC1, LBP, LCN10, LDB3, LENG9, LEPROT, LETMD1, LGALS12, LGALS2, LGALS3BP, LGALS9, LHX9, LIFR, LIMD2, LLGL2, LMBRD1, LMCD1, LMO2, LMOD1, LOC102723475, LOXL1, LPAR1, LPCAT3, LRFN1, LRG1, LRMDA, LRP1, LRP1B, LRP4, LRRC38, LRRC61, LRRC73, LRRC75B, LTA4H, LTBP3, LTBP4, LY6E, LYPD8, MACC1, MACROD1, MAMDC2, MAML2, MAN2B1, MAN2B2, MAP2, MAP2K2, MAP2K5, MAP3K12, MAPK10, MAPT, MARCKSL1, MARCO, MASP1, MAST3, MATCAP2, MATN2, MBOAT2, MBTPS2, MCC, MDGA1, MEGF6, MEGF8, MEGF9, MEIS3, MERTK, MEX3A, MFGE8, MGARP, MGAT3, MGAT4C, MGP, MGST2, MID1IP1, MIMS2, MKX, MLLT3, MLXIPL, MMP11, MMP15, MMP2, MMP23B, MMP28, MMRN2, MOB3B, MOSPD3, MPDZ, MPP7, MPST, MR1, MRC2, MSC, MSTN, MTA3, MTERF2, MTUS1, MUC1, MUC15, MXD4, MXRA5, MYBPC1, MYBPC2, MYCN, MYL12BP2, MYL9, MYLK, MYLK4, MYO1D, N4BP2L1, NALCN, NANOS1, NATD1, NCK1, NCOA7, NEBL, NECAB1, NEO1, NES, NFAM1, NFATC4, NFE2, NFYB, NIPAL2, NIPSNAP3B, NKAIN2, NKD2, NME9, NMNAT2, NNMT, NNT, NOA1, NOB1, NOD1, NOL4L, NOP53, NOTCH3, NOTUM, NOVA2, NPC2, NPTXR, NPY2R, NR1H3, NRCAM, NREP, NRIP2, NRN1, NRTN, NSUN3, NT5DC1, NTNG2, NUCB1, NUMBL, NUP210, NXN, NXNL2, OAS2, OASL, ODAD2, OLFM2, OLFML2A, OLFML2B, OLFML3, OPRL1, ORAI3, ORM1, ORM2, OS9, OSBPL5, OSMR, P2RY8, P4HA3, PABPC1, PAH, PALD1, PAMR1, PARD3B, PARP11, PARP14, PARS2, PARVA, PATZ1, PBXIP1, PC, PCBP2, PCBP3, PCDH17, PCDH18, PCDHB10, PCDHB12, PCDHB13, PCDHB14, PCDHB16, PCDHB2, PCDHB3, PCDHB5, PCDHB6, PCDHB7, PCDHB9, PCDHGA1, PCDHGA10, PCDHGA2, PCDHGA4, PCDHGA5, PCDHGA9, PCDHGB7, PCDHGC3, PCOLCE, PCSK6, PCSK9, PCYOX1, PDCD4, PDE5A, PDGFC, PDGFRA, PDGFRB, PDK2, PDK3, PDK4, PDLIM1, PDLIM2, PDPN, PEBP4, PELI2, PEX11A, PGLS, PGPEP1, PGRMC2, PHEX, PHLDB1, PIEZO2, PIGZ, PIK3AP1, PIK3IP1, PIK3R1, PIK3R3, PKD1L2, PKD2, PKIG, PKP3, PLA2R1, PLAAT4, PLAC8, PLAC9, PLBD2, PLCD1, PLCG2, PLD1, PLD2, PLD3, PLEKHA4, PLEKHA6, PLEKHF1, PLEKHS1, PLIN4, PLIN5, PLPP3, PLSCR4, PLXDC2, PLXNB2, PLXND1, PNMA2, PNPLA7, PNRC1, PODNL1, POGLUT1, POGLUT3, POLL, POLR2M, POU6F1, POU6F2, PPARGC1A, PPFIA2, PPFIBP2, PPL, PPM1E, PPM1L, PPP1R12B, PRAG1, PRCP, PRDM1, PRG4, PRKAG3, PRKCSH, PRKD1, PRKG2, PRKN, PROC, PROS1, PRR36, PRSS23, PRTN3, PRXL2A, PSAP, PSG1, PSKH1, PSPN, PTCH1, PTCHD4, PTEN, PTGFRN, PTGIR, PTGS1, PTK2B, PTK7, PTN, PTP4A3, PTPN13, PTPN4, PTPRC, PTPRD, PTPRS, PTPRU, PTTG1IP, PYGO1, PYROXD2, RAB27A, RAB30, RAB3D, RACK1, RALGAPA2, RAMP1, RAMP3, RANBP3L, RARRES2, RASA4, RASD2, RASGEF1B, RASL10B, RASL11A, RASSF4, RASSF5, RASSF9, RAVER2, RBM38, RBMS3, RBMX, RBMX2, RBP1, RBPMS, RECK, REPIN1, RERG, RESF1, REV3L, RFTN1, RGL1, RGS6, RGS9, RHOU, RIGI, RILP, RIN3, RIPOR2, RMND1, RNASEL, RNF128, RNF130, RNF175, ROR2, RORC, ROS1, RPL10, RPL10A, RPL12, RPL13, RPL13A, RPL14, RPL22, RPL23A, RPL28, RPL29, RPL3, RPL7A, RPS3A, RPS6KA2, RPS9, RRAGB, RRAGD, RSAD2, RTL5, RTN4RL1, RTN4RL2, RTP4, RXFP1, RXRA, S100A8, S100B, S1PR1, S1PR2, SAA1, SAA2, SAA4, SALL4, SAMD11, SARM1, SATB1, SBK1, SCARF2, SCD5, SCN1B, SCN2A, SCN3A, SCN4B, SCN9A, SCNN1A, SCPEP1, SCTR, SDC3, SEC14L5, SECTM1, SELENBP1, SELENOP, SEMA3C, SEMA6B, SERINC1, SERPINA5, SERPINB1, SERPINF1, SERPINF2, SERPING1, SERPINH1, SESN1, SESN3, SETBP1, SETMAR, SEZ6L2, SFRP2, SGCA, SGCE, SGPP2, SGSH, SH3BGRL, SH3BP2, SHC2, SIAE, SIDT2, SIGLEC15, SIPA1L2, SLAMF8, SLC12A7, SLC12A9, SLC1A3, SLC1A7, SLC25A23, SLC25A6, SLC27A1, SLC27A2, SLC27A3, SLC29A3, SLC29A4, SLC2A10, SLC2A4, SLC2A5, SLC2A8, SLC2A9, SLC43A1, SLC43A2, SLC44A1, SLC44A5, SLC46A3, SLC47A2, SLC5A3, SLC6A16, SLC6A9, SLC7A7, SLC9A9, SLCO1A2, SLCO2A1, SLIT2, SMARCA1, SMARCD3, SMIM1, SMIM36, SMOC1, SNCA, SNCAIP, SND1, SNED1, SNTB1, SNX10, SNX33, SOCS1, SOD2, SOD3, SORBS2, SORCS2, SORT1, SOWAHA, SOX2, SOX4, SOX6, SPARC, SPARCL1, SPATA7, SPNS3, SPON2, SPTSSA, SREBF1, SRPX, SRRM3, SSBP2, SSC4D, SSC5D, ST13, ST3GAL6, ST6GALNAC2, ST8SIA1, STAC2, STAP2, STARD5, STAT2, STAT5A, STEAP3, STING1, SULF1, SULF2, SVEP1, SVIL, SYCP3, SYNGR1, SYNM, SYNPO, SYNPO2, SYT2, TAMALIN, TAS2R14, TBC1D17, TBC1D2, TBCEL, TBL1X, TBL1XR1, TC2N, TCF25, TCF7L1, TCN2, TEAD2, TENM1, TENM2, TEX52, TEX9, TFDP2, TFPI, TGFB1I1, TGFB2, TGFBI, TGFBR3, TGIF2, THBS1, THG1L, THNSL1, THRA, TIGD5, TIMM9, TIMP2, TIMP3, TIRAP, TJP3, TKT, TLCD2, TLCD4, TLE2, TLL1, TLR3, TLR4, TMC8, TMEM106B, TMEM117, TMEM121, TMEM130, TMEM140, TMEM150A, TMEM176A, TMEM176B, TMEM178B, TMEM192, TMEM204, TMEM25, TMEM37, TMEM59L, TMEM86A, TMOD1, TMPRSS15, TMT1A, TNFRSF19, TNFRSF1A, TNFRSF8, TNFSF10, TNFSF12, TNS2, TNS3, TOP1MT, TP53, TP53I11, TP53INP1, TP53INP2, TP63, TPD52L1, TPGS1, TPO, TPP1, TPT1, TRABD2B, TRAM1L1, TRANK1, TRDN, TREM2, TRHDE, TRIB2, TRIM15, TRIM17, TRIM2, TRIM22, TRIM24, TRIM29, TRIM5, TRIM54, TRPC4, TRPM2, TSHZ2, TSKU, TSPAN32, TSPAN6, TTC29, TTC39C, TTYH3, TUB, TXNDC16, TXNIP, TXNRD1, UBA7, UBE2R2, UBXN1, UNC5B, USP54, UTP14C, VASH1, VASN, VCAM1, VCAN, VEGFB, VENTX, VIPR1, VPS13C, VPS37D, VSIG10, VSIR, VSTM2L, VWA1, VWA5A, WASHC2A, WBP1L, WDR81, WNT5B, WNT6, WWC3, XKR3, YPEL2, YPEL3, ZAP70, ZBED3, ZBED6, ZBTB46, ZBTB7C, ZBTB8B, ZCCHC24, ZDHHC1, ZFP14, ZFP36L2, ZHX2, ZIC4, ZKSCAN1, ZMAT3, ZNF112, ZNF141, ZNF16, ZNF219, ZNF225, ZNF235, ZNF250, ZNF277, ZNF282, ZNF284, ZNF30, ZNF32, ZNF324, ZNF33A, ZNF33B, ZNF358, ZNF362, ZNF366, ZNF396, ZNF425, ZNF428, ZNF436, ZNF446, ZNF467, ZNF48, ZNF524, ZNF532, ZNF540, ZNF559, ZNF579, ZNF581, ZNF585B, ZNF613, ZNF629, ZNF660, ZNF704, ZNF713, ZNF771, ZNF775, ZNF792, ZNF836, ZNF84, ZSCAN2, ZSCAN31

Column: 13058_2022_1591_MOESM3_ESM.xlsx-DEGs_downreg_with_MBZ_treatment-MDA-MB-231
Caption: MDA-MB-2**3**  Additional file 3. Differential Expression Data
Genes (597): ABCA3, ABCA8, ACOT11, ACSF2, ACTA2, ACTB, ACTG1, ACTG2, ACTN1, ACTN4, ADAM19, ADAMTSL2, ADCK2, ADGRA2, ADGRB2, ADRA1B, AHCY, AKR7A2, ALDOC, ANKH, ANKRD39, ANKRD65, ANKRD9, ANLN, ANXA11, ANXA6, AP2B1, APBA1, APCDD1L, APLN, APOBEC3B, APOBEC3C, AQP1, AQP5, AR, ARAP3, ARHGDIA, ARHGDIB, ARHGEF16, ARL6IP1, ARPIN, ARSI, ASB14, ASF1B, ASPM, ATOH8, AURKB, B4GALNT4, BAHCC1, BCAM, BCAR3, BIRC5, BMP8B, BRIP1, BTBD2, C11orf98, C17orf114, C1QL1, C1QTNF2, C1orf202, C1orf21, C2CD4D, C2orf72, C3orf70, CA12, CA9, CABLES2, CADM4, CAMKK1, CARHSP1, CBX2, CBX5, CCDC158, CCDC74B, CCN4, CCNB2, CCNE2, CCNF, CD151, CD59, CD81, CD96, CDC25C, CDC42BPG, CDC45, CDCA3, CDCA7, CDK1, CDKN2C, CDON, CDT1, CEBPA, CENPE, CENPF, CENPM, CERK, CFAP144, CFL1, CFP, CGNL1, CHAF1B, CHDH, CHMP6, CHST14, CHST6, CIART, CITED4, CKB, CKS1B, CLDN2, CLDN3, CLIC5, CLMN, CMKLR1, CMTM3, CMTM4, CMTM7, CNTNAP3B, CNTNAP3C, COL13A1, COL18A1, COL6A3, COL9A2, COLGALT2, COPRS, CPE, CPNE2, CPQ, CRIP2, CRTC3, CSPG5, CST1, CST3, CST4, CTXN1, CYB5R3, CYFIP2, CYP3A5, DAAM2, DBNDD1, DCAF7, DCAKD, DCST1, DDR1, DEF6, DGAT2, DHFR, DHRS13, DMTN, DNMBP, DNMT3A, DOCK2, DRP2, DTL, DUSP6, DUT, DYNC2I2, DZIP1L, E2F1, E2F2, EBF4, ECHDC3, EEF1A2, EEFSEC, EFHD1, EFHD2, EIF3CL, EMP2, ENDOD1, ENO1, EPHA1, ERBB4, ERVW-1, ESPL1, ETV4, EVA1C, EVL, FAM110A, FAM111B, FAM124A, FAM156A, FAM171A2, FAM20C, FAM43A, FANCB, FANCG, FARP1, FAXC, FBLN7, FBXO44, FEN1, FGD3, FGF11, FGFRL1, FHL1, FIBCD1, FKBP1B, FMNL3, FN1, FNDC10, FNDC4, FOXP4, FRAT1, FRMD3, FRMPD3, G6PD, GAB3, GABARAP, GALNT10, GAMT, GEMIN8, GGT5, GINS2, GIPC3, GLB1L2, GLI2, GNAZ, GOLGA8K, GPC1, GPC2, GPR137C, GPR161, GPRC5C, GRHL2, GRIK4, GRIN2D, GRPR, GSN, GSTM1, GSTP1, GYG2, H2AX, H2BC14, HADH, HHIP, HMGA1, HOXA13, HR, HSD17B13, HSD3B1, HSPA2, HTD2, HTRA1, HTRA3, HVCN1, ID1, ID3, ID4, IDH2, IER5L, IFITM1, IFITM2, IFT122, IGFBP2, IGFBP4, IGFBP7, IL10, IL13RA1, IL17RD, IL17RE, IMPA2, INCENP, INHBB, IQGAP3, IQSEC2, ISLR, ISYNA1, ITGB4, ITGB5, ITPKB, JCAD, JMJD7-PLA2G4B, JPT1, JPT2, JUP, KCNH3, KCNJ15, KCNK2, KCNN4, KIF22, KIF2C, KIFC1, KLF2, KNL1, KPNA2, KREMEN1, KRT86, LAIR2, LDHA, LEFTY1, LGALS12, LIG1, LIMK1, LIN7B, LMNB1, LMNB2, LOC102723996, LOC112694756, LONRF2, LOXL1, LRP3, LRP5, LRRC26, LRRC45, LRRC4B, LRRC75B, LZTS1, MAGEE1, MALL, MANEAL, MAPK3, MARCKSL1, MCM2, MCM3, MCM5, MCM6, MCM7, MDFI, MDK, MESP1, MESP2, MEX3A, MFAP2, MFAP4, MICAL2, MISP3, MKI67, MORC4, MRC2, MTCL2, MUC5B, MVB12B, MXD3, MYB, MYBL2, MYL9, MYO1F, NAALADL2, NALCN, NCAPD2, NCAPH, NCAPH2, NCMAP, NCS1, NDE1, NDNF, NDP, NDRG1, NDST3, NES, NET1, NEURL1B, NHSL2, NKD1, NLRP14, NLRP3, NMNAT3, NMU, NOL12, NOL4L, NOSTRIN, NR2F1, NRGN, NRM, NRTN, NTF3, NUP210, NUSAP1, NXPH4, OLFML2A, OR1L8, OR2AT4, ORC1, OSBPL5, OSR1, OSR2, OVOL2, P3H3, PABPC4L, PAK1, PALM, PAQR4, PAQR8, PARP1, PARVB, PCBP3, PCBP4, PCDH18, PCDHB12, PCDHGA7, PCDHGC3, PCDHGC5, PCIF1, PCYOX1L, PDE8B, PDLIM1, PDLIM4, PDXP, PEBP1, PFKFB4, PFKL, PGAM1, PGAM4, PGBD5, PGF, PGK1, PHF2, PIGZ, PITPNC1, PKMYT1, PLAC9, PLK1, PLSCR3, PLXNA2, PLXNA4, PLXND1, PMEPA1, PMM1, POLE, PPM1F, PPP1R3G, PRC1, PRKN, PRPF8, PRR36, PRR5L, PRR7, PRRX1, PRXL2B, PTGER2, PTK7, PTMS, PTN, PTPRQ, PTPRU, PXMP2, RAB17, RAB40B, RAC3, RAD54B, RAD54L, RAMP1, RASL10A, RASSF2, RBPMS2, RCBTB2, RFC2, RGS12, RHOJ, RIMS3, RMI2, RNF182, RNPEPL1, RORB, RRM1, RTKN, RUSC1, SAC3D1, SACK1D, SAE1, SAMD1, SCARA3, SCARF2, SCD5, SCN1B, SCNN1A, SDC3, SDK1, SELENON, SEMA6B, SERPINA1, SERPINA5, SERPINB9, SERTAD4, SESTD1, SHC2, SHISA3, SHISAL1, SIGIRR, SIMC1, SIRPA, SKP2, SLC18A2, SLC19A1, SLC27A2, SLC2A4RG, SLC2A8, SLC37A4, SLCO2A1, SLCO4A1, SLFN13, SMAD6, SMAD9, SMARCC2, SNCAIP, SNED1, SNRPA, SOBP, SOX18, SOX4, SOX9, SP5, SPACDR, SPATA45, SPC24, SPC25, SPDYE2B, SPRY1, SRRM3, SSBP2, SSPN, SSX1, ST3GAL1, ST6GALNAC2, STMN1, STMN3, STOX1, SUSD2, SUSD3, SUV39H1, TAGLN2, TAS2R19, TBC1D3B, TBCD, TBXAS1, TCF7, TEAD2, TECR, TENT5C, TFEB, TFF1, TGFB1I1, TGFBI, TGFBR3L, THEM6, THRA, TICRR, TIMP1, TIMP3, TIPE1, TK1, TLE3, TM6SF1, TMEM109, TMEM117, TMEM121, TMEM163, TMEM200B, TMEM221, TMEM37, TMEM97, TNFRSF18, TNFRSF1A, TNFSF12, TNS2, TNS4, TOP2A, TOX2, TP53, TP73, TPGS2, TPI1, TRAPPC9, TRIL, TRIM9, TSPAN15, TSPAN9, TTLL1, TUBA1A, TUBA1B, TUBA1C, TUBA4A, TUBB, TUBB2B, TUBB4B, TYMS, TYRO3, UBE2C, UCN2, UNG, VASH1, VKORC1, VPS26B, VPS37D, VWA1, VWA5B2, WDR76, WDR91, WEE1, ZC3H12B, ZCCHC24, ZMAT1, ZNF219, ZNF362, ZNF488, ZSCAN2, ZSWIM5

Column: 13058_2022_1591_MOESM3_ESM.xlsx-DEGs_downreg_with_MBZ_treatment-Unnamed_12
Caption: MDA-MB-2**3**  Additional file 3. Differential Expression Data
Genes (127): ABCA8, ACSF2, ACTA2, ADGRA2, AR, ARPIN, ATOH8, B4GALNT4, BCAM, BTBD2, C1orf21, CADM4, CARHSP1, CD81, CDON, CEBPA, CKB, CLMN, CMKLR1, CNTNAP3B, COL18A1, COL6A3, COL9A2, CPE, CPQ, CRIP2, CRTC3, CTXN1, DAAM2, DDR1, DHRS13, DMTN, DNMT3A, EBF4, EEF1A2, EFHD1, EMP2, ENDOD1, EVA1C, EVL, FAM124A, FAM171A2, FAM20C, FHL1, FN1, FRAT1, GAMT, GEMIN8, GGT5, GLB1L2, HR, HTRA1, IFITM1, IFITM2, IGFBP4, IMPA2, ISLR, ITGB4, ITPKB, JUP, KCNH3, KCNK2, KREMEN1, LGALS12, LOXL1, LRRC75B, MARCKSL1, MEX3A, MRC2, MYL9, NALCN, NES, NOL4L, NRTN, NUP210, OLFML2A, OSBPL5, PCBP3, PCDH18, PCDHB12, PCDHGC3, PDLIM1, PIGZ, PLAC9, PLXND1, PRKN, PRR36, PTK7, PTN, PTPRU, RAMP1, SCARF2, SCD5, SCN1B, SCNN1A, SDC3, SEMA6B, SERPINA5, SHC2, SLC27A2, SLC2A8, SLCO2A1, SNCAIP, SNED1, SOX4, SRRM3, SSBP2, ST6GALNAC2, TEAD2, TGFB1I1, TGFBI, THRA, TIMP3, TMEM117, TMEM121, TMEM37, TNFRSF1A, TNFSF12, TNS2, TP53, VASH1, VPS37D, VWA1, ZCCHC24, ZNF219, ZNF362, ZSCAN2

Column: 13058_2022_1591_MOESM3_ESM.xlsx-DEGs_downreg_with_MBZ_treatment-Unnamed_14
Caption: MDA-MB-2**3**  Additional file 3. Differential Expression Data
Genes (470): ABCA3, ACOT11, ACTB, ACTG1, ACTG2, ACTN1, ACTN4, ADAM19, ADAMTSL2, ADCK2, ADGRB2, ADRA1B, AHCY, AKR7A2, ALDOC, ANKH, ANKRD39, ANKRD65, ANKRD9, ANLN, ANXA11, ANXA6, AP2B1, APBA1, APCDD1L, APLN, APOBEC3B, APOBEC3C, AQP1, AQP5, ARAP3, ARHGDIA, ARHGDIB, ARHGEF16, ARL6IP1, ARSI, ASB14, ASF1B, ASPM, AURKB, BAHCC1, BCAR3, BIRC5, BMP8B, BRIP1, C11orf98, C1QL1, C1QTNF2, C2CD4D, C2orf72, C3orf70, CA12, CA9, CABLES2, CAMKK1, CBX2, CBX5, CCDC158, CCDC74B, CCN4, CCNB2, CCNE2, CCNF, CD151, CD59, CD96, CDC25C, CDC42BPG, CDC45, CDCA3, CDCA7, CDK1, CDKN2C, CDT1, CENPE, CENPF, CENPM, CERK, CFAP144, CFL1, CFP, CGNL1, CHAF1B, CHDH, CHMP6, CHST14, CHST6, CIART, CITED4, CKS1B, CLDN2, CLDN3, CLIC5, CMTM3, CMTM4, CMTM7, CNTNAP3C, COL13A1, COLGALT2, COPRS, CPNE2, CSPG5, CST1, CST3, CST4, CYB5R3, CYFIP2, CYP2B6, CYP3A5, DBNDD1, DCAF7, DCAKD, DCST1, DEF6, DGAT2, DHFR, DNMBP, DOCK2, DRP2, DTL, DUSP6, DUT, DYNC2I2, DZIP1L, E2F1, E2F2, ECHDC3, EEFSEC, EFHD2, EIF3CL, ENO1, EPHA1, ERBB4, ERVW-1, ESPL1, ETV4, FAM110A, FAM111B, FAM156A, FAM43A, FANCB, FANCG, FARP1, FAXC, FBLN7, FBXO44, FEN1, FGD3, FGF11, FGFRL1, FIBCD1, FKBP1B, FMNL3, FNDC10, FNDC4, FOXP4, FRMD3, FRMPD3, G6PD, GAB3, GABARAP, GALNT10, GINS2, GIPC3, GLI2, GNAZ, GOLGA8K, GPC1, GPC2, GPR137C, GPR161, GPRC5C, GRHL2, GRIK4, GRIN2D, GRPR, GSN, GSTM1, GSTP1, GYG2, H2AX, H2BC14, H3C3, HADH, HHIP, HMGA1, HOXA13, HSD17B13, HSD3B1, HSPA2, HTD2, HTRA3, HVCN1, ID1, ID3, ID4, IDH2, IER5L, IFT122, IGFBP2, IGFBP7, IL10, IL13RA1, IL17RD, IL17RE, INCENP, INHBB, IQGAP3, IQSEC2, ISYNA1, ITGB5, JCAD, JMJD7-PLA2G4B, JPT1, JPT2, KCNJ15, KCNN4, KIF22, KIF2C, KIFC1, KLF2, KNL1, KPNA2, KRT86, LAIR2, LDHA, LEFTY1, LIG1, LIMK1, LIN7B, LMNB1, LMNB2, LONRF2, LRP3, LRP5, LRRC26, LRRC45, LRRC4B, LZTS1, MAGEE1, MALL, MANEAL, MAPK3, MCM2, MCM3, MCM5, MCM6, MCM7, MDFI, MDK, MESP1, MESP2, MFAP2, MFAP4, MICAL2, MISP3, MKI67, MORC4, MTCL2, MUC5B, MVB12B, MXD3, MYB, MYBL2, MYO1F, NAALADL2, NCAPD2, NCAPH, NCAPH2, NCMAP, NCS1, NDE1, NDNF, NDP, NDRG1, NDST3, NET1, NEURL1B, NHSL2, NKD1, NLRP14, NLRP3, NMNAT3, NMU, NOL12, NOSTRIN, NOX5, NR2F1, NRGN, NRM, NTF3, NUSAP1, NXPH4, OR1L8, OR2AT4, ORC1, OSR1, OSR2, OVOL2, P3H3, PABPC4L, PAK1, PALM, PAQR4, PAQR8, PARP1, PARVB, PCBP4, PCDHGA7, PCDHGC5, PCIF1, PCYOX1L, PDE8B, PDLIM4, PDXP, PEBP1, PFKFB4, PFKL, PGAM1, PGAM4, PGBD5, PGF, PGK1, PHF2, PITPNC1, PKMYT1, PLK1, PLSCR3, PLXNA2, PLXNA4, PMEPA1, PMM1, POLE, PPM1F, PPP1R3G, PRC1, PRPF8, PRR5L, PRR7, PRRX1, PRXL2B, PTGER2, PTMS, PTPRQ, PXMP2, RAB17, RAB40B, RAC3, RAD54B, RAD54L, RASL10A, RASSF2, RBPMS2, RCBTB2, RFC2, RGS12, RHOJ, RIMS3, RMI2, RNF182, RNPEPL1, RORB, RRM1, RTKN, RUSC1, SAC3D1, SACK1D, SAE1, SAMD1, SCARA3, SDK1, SELENON, SERPINA1, SERPINB9, SERTAD4, SESTD1, SHISA3, SHISAL1, SIGIRR, SIMC1, SIRPA, SKP2, SLC18A2, SLC19A1, SLC2A4RG, SLC37A4, SLCO4A1, SLFN13, SMAD6, SMAD9, SMARCC2, SNRPA, SOBP, SOX18, SOX9, SP5, SPACDR, SPATA45, SPC24, SPC25, SPDYE2B, SPRY1, SSPN, SSX1, ST3GAL1, STMN1, STMN3, STOX1, SUSD2, SUSD3, SUV39H1, TAGLN2, TAS2R19, TBC1D3B, TBCD, TBXAS1, TCF7, TECR, TENT5C, TFEB, TFF1, TGFBR3L, THEM6, TICRR, TIMP1, TIPE1, TK1, TLE3, TM6SF1, TMEM109, TMEM163, TMEM200B, TMEM221, TMEM97, TNFRSF18, TNS4, TOP2A, TOX2, TP73, TPGS2, TPI1, TRAPPC9, TRIL, TRIM9, TSPAN15, TSPAN9, TTLL1, TTLL11, TUBA1A, TUBA1B, TUBA1C, TUBA4A, TUBB, TUBB2B, TUBB4B, TYMS, TYRO3, UBE2C, UCN2, UNG, VKORC1, VPS26B, VWA5B2, WDR76, WDR91, WEE1, ZC3H12B, ZMAT1, ZNF488, ZSWIM5
